Paper: PMC8270901
Gene lists read by software from the paper's tables and supplementary files (Rummagene). Names were converted to human gene symbols, whatever the organism studied; row order is not kept.

Column: 41467_2021_24484_MOESM6_ESM.txt--Unnamed_1
Caption: Supplementary Dataset 5
Genes (105): BCL2A1, S100A11, GATB, SLC26A9, AGT, PDLIM3, CSRP2, ANKRD1, SPON1, LGALS1, SHISA5, BNIP3, CNN1, RGS5, MYC, PTN, ASCL1, FHL1, MLLT11, TPM2, TUBA4A, SPARC, PPP1R14A, HLA-A, CCND1, COTL1, PIK3IP1, SULT1E1, TIMP1, IFITM3, FLRT2, HSPB8, ACTG2, S100A10, SH3BGRL, MFAP4, SH3BGRL3, CXCL12, CAV3, CRABP2, HNMT, NKX2-6, TUBB2A, RCAN1, KCNMB1, CRMP1, TGM2, ALDH3A2, DECR1, PMP22, TPM1, PROCR, PKM, PDK1, FILIP1L, ARL4D, COL3A1, SAT1, SPINT2, GJA1, MMP11, ANXA2, CD200, NIBAN1, PEDS1, LGMN, ACTA2, NPPA, RPS27L, NPPB, SYNPO, CALD1, GLUL, GSN, CCL2, MYLK, TPM4, GNAI1, SELENOM, PRSS23, CDC42EP3, SNAP25, TMSB4X, TUBB6, MYL12A, CNN3, PDE1A, CASQ2, GJA5, PPP1R3A, GYPC, CHCHD3, KRT18, MFAP2, ASPN, IMMT, C4orf46, TNFRSF12A, SNX22, DAAM1, H4C8, CAVIN4, HSPB1, COX6A2, TAGLN

Column: 41467_2021_24484_MOESM4_ESM.txt--Unnamed_6
Caption: Supplementary Dataset 3
Genes (5): ASS1, INSR, ALYREF, STS, ELANE
